Paper: PMC13792944
Source: Rummagene, which extracts columns of genes from supplementary tables. Genes are given as human symbols even where the study used another organism, and not in the table's order.

Column: 41375_2026_3127_MOESM1_ESM.pdf-2-Gene
Genes (5): ATF2, EFCAB14, EZH2, INTS3, OSBPL3

Column: 41375_2026_3127_MOESM2_ESM.xlsx-DSG-Supplementary_table_3_Differential_splicing_events_in_SRSF2-P95H_WT_HSPCs
Genes (1676): AAAS, AAMP, AAR2, AARS1, ABCB9, ABCC4, ABHD14A, ABR, ABTB1, ACACA, ACAD11, ACADVL, ACBD3, ACCS, ACD, ACO2, ACSL4, ACTB, ACTG1, ACTR1B, ACY1, ADA2, ADAM10, ADAM15, ADAM22, ADAMTSL4, ADARB1, ADCY6, ADGRL1, ADNP, ADPGK, ADRM1, AFF2, AFMID, AGK, AGO3, AHDC1, AIDA, AIMP2, AKAP13, AKAP8, AKNA, AKNAD1, AKR1A1, AKT1, ALAD, ALDH18A1, ALDOA, ALG1, ALG11, ALG2, ALG5, ALMS1, ALPK1, ALS2, AMDHD2, AMPD2, ANAPC1, ANAPC10, ANAPC11, ANAPC4, ANAPC5, ANKFY1, ANKLE2, ANKRD10, ANKRD13D, ANKRD17, ANKRD36, ANKRD40, ANKS3, ANXA11, AP1G2, AP2A2, AP2B1, AP2M1, AP3B1, AP3D1, AP3M1, AP4B1, APEH, APEX1, APH1A, APP, APPL2, ARAP1, ARFIP2, ARHGAP27, ARHGAP30, ARHGAP45, ARHGDIB, ARHGEF40, ARID3B, ARIH1, ARIH2, ARL13B, ARMC10, ARMC8, ARMCX3, ARMCX5, ARRB2, ARSA, ASAH1, ASB16, ASB8, ASPH, ASPM, ASPSCR1, ATAD1, ATF2, ATG2A, ATG4B, ATL2, ATM, ATP13A1, ATP2A3, ATP2B1, ATP2C1, ATP5MG, ATP5MJ, ATP6V0A1, ATP7A, ATP8B4, ATPAF2, ATRX, ATXN2L, AUP1, AURKA, AURKB, B4GALT5, BAD, BAP1, BAZ2A, BAZ2B, BBIP1, BBS1, BCAT1, BCKDK, BCL2L13, BCL7B, BCLAF3, BCS1L, BECN1, BIN1, BIRC5, BIRC6, BLOC1S6, BLTP2, BMAL2, BMERB1, BMP1, BMS1, BOLA3, BPNT1, BPTF, BRD1, BRD8, BRF1, BRF2, BTAF1, BTBD10, BTG3, BTN2A2, BTN3A1, BTN3A3, C1D, C2CD3, C2orf42, C5orf22, C6orf89, CACNB3, CANT1, CAP1, CAPN7, CAPZA1, CAPZB, CASC3, CASP7, CASP8, CBFA2T3, CBFB, CBLL1, CBX1, CCAR2, CCDC14, CCDC88A, CCM2, CCND3, CCNK, CCNL1, CCNL2, CCS, CD109, CD151, CD300A, CD46, CD55, CD59, CD81, CD82, CDADC1, CDC16, CDC42BPA, CDC42SE1, CDC45, CDCA7L, CDK10, CDK16, CDK2AP1, CDK5RAP1, CENPI, CENPK, CEP295, CEP43, CEP57, CEP63, CEPT1, CERT1, CFAP36, CHCHD4, CHCHD7, CHD1, CHD3, CHD4, CHD8, CHEK1, CHEK2, CHFR, CHID1, CHRAC1, CHST10, CHTOP, CIB2, CIITA, CIRBP, CISD1, CIT, CLIP2, CLK2, CLSTN1, CLTC, CMPK1, CNDP2, CNKSR2, CNOT1, CNOT2, CNOT4, CNOT9, CNTD1, COASY, COG6, COL4A5, COLGALT1, COPB2, COPS4, COQ2, COQ8A, COX4I1, COX7A2, CPNE1, CPNE3, CPSF7, CRAT, CREB3L2, CREBBP, CRELD2, CRLS1, CRTC2, CRYZ, CRYZL1, CS, CSDE1, CSE1L, CSF3R, CSNK1A1, CSNK1G2, CSNK1G3, CSNK2A1, CSRP1, CSTF3, CTPS1, CTR9, CTSB, CTSF, CTSG, CTSH, CTSV, CUEDC1, CUL2, CUL7, CUTC, CWC15, CWF19L1, CYB561D2, CYBC1, CYREN, CYRIB, CYTH4, D2HGDH, DAB1, DALRD3, DAXX, DAZAP1, DAZAP2, DBF4B, DBNL, DCAF5, DCAF8, DCLRE1A, DCLRE1C, DCTD, DCTN3, DCUN1D4, DCUN1D5, DCXR, DDB2, DDX17, DDX19A, DDX5, DDX50, DEAF1, DELE1, DENND1C, DENND3, DENND4A, DENND5A, DERA, DERPC, DET1, DGKE, DGKZ, DGLUCY, DHPS, DHRS1, DHX34, DIS3, DLAT, DLG1, DLG4, DMAP1, DMC1, DMTF1, DNA2, DNAJA2, DNAJB11, DNAJB12, DNAJB14, DNAJC13, DNAJC16, DNAJC19, DNAJC7, DNASE2, DNM1, DNM1L, DNMT3B, DNTTIP1, DOCK2, DOP1A, DPAGT1, DPP7, DPPA4, DPYD, DRC8, DRG1, DRG2, DROSHA, DTYMK, DUSP22, DUT, DXO, DYM, DYNC1H1, DYNC1LI1, DYRK1A, E2F5, E4F1, ECPAS, EDEM3, EEF2K, EFCAB14, EFTUD2, EGFL7, EHBP1, EHMT1, EHMT2, EIF2D, EIF3K, EIF3M, EIF4A2, EIF4B, EIF4G1, EIF4G2, ELF1, ELOC, ELOF1, ELP1, ELP5, EMID1, EMSY, ENDOV, ENSA, EOLA1, EPB41, ERBIN, ERC1, ERCC4, ERCC6L2, ERF, ERGIC3, ERI3, ESYT1, ETFA, EWSR1, EXOG, EXOSC1, EXOSC10, EXOSC8, EYA3, EZH2, FADS2, FAF2, FAH, FAM111A, FAM120A, FAM120AOS, FAM133B, FAM162A, FAM193B, FAM199X, FAM3A, FAN1, FANCA, FANCI, FAR2, FASTKD4, FBH1, FBL, FBXL2, FBXO10, FBXO2, FBXO22, FBXO38, FBXO41, FCGR1A, FCGRT, FERMT3, FES, FGD2, FGD3, FHIP2B, FIBP, FIP1L1, FKTN, FLI1, FLNA, FLNB, FLOT1, FLT3, FMNL1, FMR1, FNBP1, FNTA, FOXRED1, FRG1, FTSJ1, FTSJ3, FUBP3, FUS, G3BP1, G3BP2, GABPB1, GALC, GALE, GALT, GAPDHS, GAPVD1, GAR1, GATA1, GATM, GBA1, GBA2, GBF1, GBP2, GCAT, GCLC, GDAP1, GEMIN2, GET1, GFER, GFI1B, GFM2, GGA3, GGCT, GGCX, GGT1, GIGYF2, GIMAP5, GK, GK5, GLA, GLUL, GLYR1, GMFG, GMIP, GMPPA, GMPR, GMPR2, GNAS, GNL2, GNL3, GNPDA1, GNPNAT1, GOLGB1, GOLPH3L, GOLT1B, GORASP1, GPBP1L1, GPCPD1, GPR137, GPS2, GRHPR, GRIPAP1, GRK2, GSN, GSTM2, GTF2H1, GTF2H5, GTF2I, GTF3C1, GTF3C3, GTF3C5, HAAO, HADHB, HARBI1, HAX1, HBP1, HCLS1, HCST, HDAC10, HDAC2, HDAC6, HDAC7, HDAC9, HDC, HDDC3, HDLBP, HEATR3, HELLS, HELZ, HERC2, HEXA, HGS, HGSNAT, HIBCH, HIGD1A, HIKESHI, HILPDA, HLA-DMB, HLA-DOA, HLA-E, HLCS, HLTF, HM13, HMBOX1, HMGA1, HMGCR, HMGCS1, HMGXB4, HMSD, HNRNPA1, HNRNPA2B1, HNRNPC, HNRNPD, HNRNPH1, HNRNPH3, HNRNPM, HNRNPR, HNRNPU, HNRNPUL1, HOOK2, HPS4, HRAS, HRH2, HSD17B10, HSP90AA1, HSP90AB1, HSPA5, HSPA8, HSPBP1, HSPD1, HTRA3, HUWE1, HYOU1, IARS1, ICAM2, IDS, IFI27L1, IFIH1, IFNAR1, IFNGR1, IFNGR2, IFT122, IFT27, IFT46, IGF2BP1, IK, IL4R, IL6R, ILF3, ILK, ILKAP, ILRUN, IMMP1L, IMMP2L, IMPACT, IMPDH1, INIP, INPP1, INPP5K, INSIG1, INTS10, INTS11, INTS12, INTS14, INTS3, IPO5, IRAK4, IRF3, IRF7, ISOC2, ISYNA1, ITGA7, ITGB3BP, ITPRID2, JADE2, JAK1, JAML, JARID2, JMJD8, JUP, KANSL2, KARS1, KAT2A, KCNAB2, KCNIP1, KCNMB4, KCP, KCTD9, KDM1A, KDM2B, KDM4A, KDM4C, KDM5A, KIAA0319L, KIAA0586, KIF13A, KIF13B, KIF14, KIF2C, KIFBP, KLC4, KLF3, KLHL12, KLHL42, KMT2A, KMT2C, KMT5A, KXD1, KYAT1, KYAT3, L3HYPDH, LAMTOR4, LARP4, LARP4B, LARP7, LARS2, LAS1L, LCOR, LCORL, LCP1, LDB1, LDLRAD4, LETM1, LETMD1, LGALS9, LIG1, LIG3, LILRA2, LIN52, LIN7A, LMAN2, LMBR1, LMO2, LONRF1, LPIN1, LPIN2, LRCH3, LRPPRC, LRRK1, LSM14A, LSM4, LTA4H, LTBR, LUC7L, LUC7L3, LYPLA1, LYZ, LZTR1, MACF1, MADD, MAGED1, MAGED2, MALRD1, MAN2B1, MAN2C1, MANBA, MAP2K7, MAP3K3, MAP3K4, MAP3K8, MAP4K4, MAP7, MAP7D1, MAPK1, MAPK12, MAPK8IP3, MAPKAP1, MAPKAPK2, MAPKAPK5, MARCHF7, MAST4, MATCAP1, MATK, MATR3, MAU2, MAX, MBD1, MBNL1, MBNL3, MBOAT7, MBTD1, MBTPS1, MCCC2, MCEE, MCM3, MCM4, MCOLN1, MCRIP1, MCRIP2, MCRS1, MCTP1, MDC1, MDH2, MDM4, MEAF6, MED15, MEF2B, MEF2D, MELK, MEN1, MEST, METAP1, METTL17, METTL23, MFAP3, MFF, MFN2, MGA, MGAT1, MGST2, MIA2, MICAL1, MICOS10, MIER1, MIER2, MIF, MIS18BP1, MKNK2, MLC1, MLLT10, MLST8, MLXIP, MOGS, MPDZ, MPHOSPH8, MPHOSPH9, MPI, MPO, MPPE1, MPST, MRC2, MRNIP, MRPL28, MRPL32, MRPL33, MRPL38, MRPL55, MRPS18B, MRPS22, MRRF, MS4A3, MSH6, MSL3, MSMO1, MST1, MTCH1, MTERF3, MTF2, MTHFD2, MTHFS, MTMR12, MTMR14, MTMR3, MTO1, MUTYH, MVD, MX1, MXD3, MYADM, MYB, MYBBP1A, MYCBP2, MYD88, MYL12A, MYL6, MYNN, MYO15B, MYO18A, MYO19, MYO1F, MYO1G, MYO9B, N4BP2, N4BP2L2, NAA38, NAA40, NAB1, NABP1, NACA, NADK2, NAGK, NARF, NARS1, NAT1, NAT9, NAV1, NAXD, NAXE, NBEAL2, NBN, NBPF9, NBR1, NCAPD3, NCAPG, NCAPH2, NCBP2, NCOA4, NCOA7, NDC1, NDE1, NDUFA10, NDUFA11, NDUFA13, NDUFS2, NDUFS4, NDUFS7, NDUFS8, NECAP2, NEDD9, NEK1, NEK9, NETO2, NFATC3, NFE2L1, NFKB2, NFKBIB, NFRKB, NFS1, NHERF1, NICN1, NIF3L1, NIN, NIP7, NIPA2, NISCH, NKAPD1, NKIRAS1, NLN, NLRC3, NLRC5, NLRP1, NLRP2, NMD3, NME1, NME4, NOC2L, NOC3L, NONO, NOP14, NOP56, NOP9, NPR2, NPRL2, NPRL3, NR2C2, NRDC, NRGN, NRL, NSD1, NSD2, NSMAF, NSRP1, NSUN5, NTMT1, NUB1, NUCB1, NUCB2, NUDCD3, NUDT1, NUDT22, NUMA1, NUP35, NUP43, NUP85, NUP88, OAS2, OBI1, OCIAD1, ODF2, ODF2L, OFD1, OGA, OGDH, OLA1, OPA1, ORC2, ORMDL1, OS9, OSBPL11, OSBPL3, OSGEP, OTULINL, OXR1, P4HB, PABIR2, PABPC1L, PADI2, PAF1, PAM16, PAN2, PAN3, PARL, PARP10, PARP14, PARP2, PARP6, PARP9, PARPBP, PARVG, PATL1, PBLD, PCM1, PCMTD1, PCNP, PCNT, PCNX1, PCNX3, PCNX4, PDCD11, PDE6B, PDIA3, PDLIM7, PDS5A, PDXDC1, PEAK1, PELI1, PER1, PET100, PEX19, PEX5, PFDN5, PFKM, PFKP, PGAP2, PGAP3, PGK1, PGM3, PGPEP1, PHACTR1, PHC3, PHF12, PHF21A, PHGDH, PHKG2, PHPT1, PHYKPL, PI4KB, PIAS1, PICALM, PICK1, PIDD1, PIERCE1, PIGC, PIGG, PIGN, PIK3CD, PIK3R1, PIK3R6, PIP4K2B, PKIG, PKP4, PLAC8, PLAGL1, PLCB2, PLCD1, PLCG1, PLEKHB2, PLEKHG3, PLIN2, PNISR, PNKD, PNPLA2, PNPLA4, PNPLA8, POGZ, POLA1, POLB, POLD2, POLD3, POLDIP3, POLE3, POLG, POLG2, POLR1B, POLR2F, POLR2J3, POMGNT1, POMT1, PON2, POU2F2, PPAN, PPFIBP1, PPIA, PPIB, PPIH, PPIL2, PPIL3, PPIP5K2, PPM1G, PPP1CA, PPP1R21, PPP1R42, PPP2R2A, PPP2R5A, PPP2R5C, PPP4C, PPP4R1, PPP5C, PPP6R3, PPRC1, PPWD1, PQBP1, PRC1, PRDX1, PREX1, PRH1, PRKAA1, PRKAR1A, PRKAR2A, PRKRA, PRMT5, PRPF19, PRPSAP2, PRR14, PRRC2A, PRRC2C, PRXL2A, PSD4, PSMA1, PSMB4, PSMB9, PSMD12, PSME2, PSME3, PSME4, PSMG4, PSRC1, PTAFR, PTBP3, PTCD1, PTEN, PTGES3, PTGR1, PTP4A1, PTPN2, PTPN23, PTPN6, PTPRE, PTPRO, PUM1, PWWP2A, PXDN, PXK, PYGB, QDPR, QKI, R3HDM1, RAB11FIP1, RAB13, RAB24, RAB37, RAB3GAP2, RAB44, RAB4B, RAB5IF, RABL2A, RACK1, RAD51AP1, RAD51C, RAD52, RAF1, RALGDS, RANBP10, RAPGEF1, RAPGEF2, RASSF3, RASSF4, RASSF5, RAVER2, RB1, RBBP4, RBBP7, RBBP8, RBCK1, RBIS, RBM10, RBM14, RBM39, RBM48, RBM6, RBMS1, RBPJ, RBX1, RCC1, RCE1, RCOR3, RDH11, RECQL, REL, RELA, RELCH, REPIN1, REPS1, RER1, REV1, REXO1, RFC2, RFC5, RHOC, RHOH, RHOT1, RHOT2, RIGI, RIMKLB, RINL, RIT1, RMC1, RMDN1, RNASEH2B, RNASET2, RNF111, RNF121, RNF123, RNF138, RNF146, RNF166, RNF181, RNF185, RNF34, RNH1, RNPS1, ROCK1, RP9, RPA2, RPA3, RPL10A, RPL23, RPL24, RPL26, RPL27, RPL27A, RPL31, RPL36A, RPL41, RPL7L1, RPLP0, RPLP1, RPP21, RPP30, RPP38, RPRD1A, RPS13, RPS14, RPS15, RPS18, RPS21, RPS3A, RPS5, RPS6KA3, RSKR, RSRC2, RTKN, RTN4, RUFY1, RUSC1, RUSF1, RUVBL1, S100A13, S100A8, SAE1, SAMD4B, SAT1, SAXO6, SBDS, SCAP, SCARB1, SCD, SCMH1, SCML1, SCYL1, SDAD1, SDCCAG8, SEC23IP, SELENOF, SEPTIN2, SEPTIN6, SEPTIN7, SERF2, SERINC3, SETD4, SETD5, SETD6, SFT2D1, SFXN2, SFXN3, SGO1, SGSM2, SGSM3, SH2B1, SH2B3, SH2D3C, SH3BP2, SH3GL1, SH3GLB1, SHBG, SHMT1, SIDT2, SIGLEC10, SIGLEC6, SIGMAR1, SIK3, SIL1, SIRT6, SKA3, SKIC2, SKIC3, SKP1, SKP2, SLC12A9, SLC15A3, SLC16A1, SLC16A3, SLC17A5, SLC18A2, SLC1A3, SLC23A2, SLC25A19, SLC25A3, SLC25A30, SLC26A6, SLC27A3, SLC2A4RG, SLC2A5, SLC30A5, SLC30A6, SLC31A2, SLC35A1, SLC35H1, SLC37A4, SLC38A1, SLC43A1, SLC44A2, SLC60A2, SLC66A2, SLC9A8, SLC9D1, SLFN11, SLMAP, SLTM, SLX9, SMAD2, SMAD4, SMARCC1, SMARCC2, SMARCE1, SMC2, SMG7, SMG9, SMIM7, SMPD4, SNRNP200, SNRNP70, SNRPN, SNX14, SNX17, SNX19, SNX24, SNX30, SNX5, SP100, SP2, SPAG5, SPAG9, SPART, SPATA20, SPATS2, SPDYE3, SPHK2, SPICE1, SPINT1, SPRTN, SPSB3, SPTAN1, SPTLC1, SRD5A1, SREBF1, SREK1, SRP72, SRP9, SRRM1, SRRM2, SRRT, SRSF4, SSR3, SSR4, SSRP1, ST3GAL3, ST8SIA6, STAB1, STAG2, STAMBPL1, STARD3, STAT1, STAT2, STAU2, STIL, STING1, STK11, STK3, STK36, STK39, STK40, STMN1, STOML2, STRAP, STRN4, STX16, STX18, STXBP2, STXBP3, STXBP5, SUCLA2, SUGP2, SULT6B1, SUMF1, SUMF2, SUPT4H1, SUPT5H, SUPT6H, SURF2, SWAP70, SYNE1, SYNGAP1, SYNGR1, SYNGR2, SYNRG, SYTL1, SZT2, TAB2, TACC3, TAF12, TAF15, TAF3, TAF5L, TAF6, TAFAZZIN, TAL1, TANK, TAPBPL, TARS2, TARS3, TAX1BP1, TBC1D15, TBC1D2B, TBCK, TBK1, TBXAS1, TCEA2, TCF25, TCF3, TCHP, TCOF1, TECR, TEFM, TEP1, TESK1, TET2, TEX22, TEX264, TEX30, TFAM, TFCP2, TFDP1, TFEC, TFG, TFR2, TG, TGFB1, TGFBR1, THAP12, THAP4, THAP5, THAP7, THOC5, THOC6, THRAP3, THTPA, THUMPD2, THYN1, TIA1, TIE1, TIMM10, TINF2, TLE3, TLE5, TLR2, TM2D1, TM7SF2, TM7SF3, TMC6, TMC8, TMEM127, TMEM141, TMEM151B, TMEM161B, TMEM230, TMEM237, TMEM259, TMEM70, TMEM91, TMUB2, TNFRSF14, TNFRSF1A, TNIP1, TNK2, TNKS2, TNPO1, TNRC18, TNRC6B, TOPBP1, TOR1AIP1, TOR1AIP2, TP53, TP53I11, TPCN2, TPD52L2, TPM3, TPM4, TRA2A, TRABD, TRABD2A, TRAF7, TRAM1, TRAPPC13, TRAPPC3, TRERF1, TRIB1, TRIM24, TRIM25, TRIM33, TRIM39, TRIM41, TRIM5, TRIM56, TRIM59, TRIM73, TRIO, TRIOBP, TRIP12, TRIR, TRMT1, TRMT10B, TRMU, TRPC4AP, TSC2, TSEN15, TSEN54, TSNAXIP1, TSPAN31, TSPAN32, TSPOAP1, TSSC4, TSTD1, TTC13, TTC14, TTC21B, TTC3, TTC31, TTC5, TTC8, TTC9C, TTLL3, TTLL5, TUBA8, TUBB, TUBE1, TUBG1, TUBGCP5, TUG1, TUT4, TXN2, TXNIP, TYK2, TYMP, TYROBP, U2AF1L4, U2AF2, U2SURP, UBA1, UBA52, UBA7, UBAP2L, UBE2D3, UBE2D4, UBE2I, UBE2M, UBE2O, UBE2Q1, UBE2V1, UBE3C, UBR5, UBXN4, UCHL5, UCK2, UFD1, UFM1, UGP2, ULK3, UNC45A, UNC93B1, UPF3A, UQCRB, UQCRC1, URI1, URM1, UROD, UROS, USF1, USF2, USHBP1, USP21, USP22, USP25, USP33, USP5, USP7, UTP4, UVSSA, UXS1, VASP, VAV1, VCL, VCP, VEGFA, VEZT, VIPAS39, VIRMA, VKORC1, VPS29, VPS35L, VPS53, VPS8, WARS1, WASHC4, WDFY1, WDFY4, WDR1, WDR45, WDR47, WDR59, WDR6, WDR73, WDR77, WDR91, WHR1, WIPF1, WNK1, WSB1, WT1, WWP1, WWP2, XPO4, XPO7, YBX1, YIF1A, YIF1B, YWHAB, YY1AP1, ZBTB11, ZC3H13, ZC3H3, ZC3H7A, ZDHHC2, ZDHHC6, ZFAND6, ZFAT, ZFP1, ZG16B, ZKSCAN8, ZMAT5, ZMYND11, ZMYND19, ZMYND8, ZNF189, ZNF195, ZNF202, ZNF254, ZNF263, ZNF274, ZNF276, ZNF285, ZNF292, ZNF304, ZNF331, ZNF333, ZNF350, ZNF37A, ZNF384, ZNF410, ZNF414, ZNF431, ZNF438, ZNF518A, ZNF565, ZNF598, ZNF655, ZNF658, ZNF691, ZNF7, ZNF708, ZNF711, ZNF738, ZNF740, ZNF747, ZNF76, ZNF772, ZNF780B, ZNF789, ZNF829, ZNG1E, ZNRF1, ZRANB2, ZSCAN26, ZSCAN29, ZSCAN5A, ZWINT, ZXDC

Column: 41375_2026_3127_MOESM3_ESM.xlsx-DEG-Supplementary_table_4_Differentially_expressed_genes_in_SRSF2-P95H_WT_HSPCs
Genes (920): ABCA1, ABCA10, ABCA13, ABCC2, ABCD2, ABTB2, ACE2, ACRV1, ACSS3, ACTA2, ADAM12, ADAM15, ADAM23, ADARB2, ADCY10, ADCY4, ADGRB1, ADGRD1, ADGRD2, ADIRF, ADM, ADM2, ADRA2A, ADRB2, ADSS1, AEN, AFAP1, AGAP9, AGBL2, AHNAK2, AIFM3, AJUBA, AK9, AKAP5, ALDH1L2, ALPK3, AMFR, AMY2A, ANGPT1, ANGPTL4, ANKRD13D, ANKRD18A, ANKRD18B, ANKRD34A, ANO5, ANO9, ANTXRL, ANXA8, ANXA8L1, AP3B2, AP4B1, APBB3, APCDD1, APLN, APOBEC3F, APOBEC3H, AQP10, ARHGAP18, ARHGEF10, ARHGEF25, ARL15, ARR3, ARRDC3, ARTN, AS3MT, ASIC3, ASPN, ATF3, ATP6V0D2, ATP7B, AVIL, AVPR2, AZIN2, B3GALT2, BACH2, BAMBI, BAX, BBC3, BCAN, BCO2, BEND7, BLACAT1, BLK, BMP8B, BNC2, BPHL, BPI, BRI3, BRME1, BTBD19, C13orf46, C19orf84, C1QTNF12, C1QTNF3, C1QTNF6, C1QTNF7, C1RL, C1orf115, C1orf226, C20orf144, C20orf204, C9orf152, CA14, CA2, CACHD1, CACNA1H, CACNA1I, CACNA2D1, CACNA2D2, CACNA2D3, CACNB2, CACNB4, CADM2, CAPN14, CARNS1, CASQ1, CATSPERE, CATSPERG, CAV1, CBS, CCDC163, CCDC183, CCDC194, CCDC200, CCDC30, CCDC38, CCDC68, CCDC78, CCDC81, CCL2, CCL23, CCL24, CCL3, CCL3L1, CCL4, CCL5, CCNA1, CCR2, CCR4, CCR7, CD101, CD177, CD19, CD226, CD24, CD247, CD274, CD300C, CD300E, CD300H, CD70, CD80, CDA, CDC42EP1, CDKN1A, CDR2L, CEACAM3, CEACAM6, CEACAM8, CEL, CELF6, CEP170B, CES1, CES3, CETP, CFAP161, CFAP43, CFAP58, CFAP70, CHD5, CHRM2, CHRNA6, CHRNG, CHSY3, CLCN1, CLCN2, CLDN20, CLEC12A, CLEC18B, CLEC2D, CLEC4D, CLEC9A, CMTM5, CMYA5, CNTNAP2, CNTNAP4, COL11A2, COL15A1, COL17A1, COL24A1, COL27A1, COL5A1, COLGALT2, CORIN, CPA6, CPE, CPLX2, CPM, CPT1B, CR1L, CREB3L1, CREB3L4, CRHR2, CRIP3, CROT, CSPG4, CTAGE9, CTNNA2, CTPS1, CTSE, CTSV, CTTN, CUX2, CX3CR1, CXCL8, CYB561D2, CYP2D6, CYP3A4, CYP3A5, CYP3A7, CYP3A7-CYP3A51P, CYP4F3, CYP4Z1, CYSRT1, DBNDD1, DCDC2B, DCLK2, DDB2, DDN, DDR2, DEFA4, DENND2B, DGAT2, DGKH, DHX58, DIO1, DKK2, DLEU7, DLG2, DLGAP1, DLGAP3, DLX4, DMPK, DNAH10, DNAH12, DNAH7, DNAJB13, DNHD1, DNMT3L, DPP10, DRC5, DRP2, DSEL, DTNA, DTX4, DYNLT4, E2F2, EDA2R, EDN1, EFNA1, EFNB2, EFR3B, EGF, EIF4A2, ELOVL7, EMCN, ENO4, ENOX1, ENPP1, EPB41L1, EPHA4, EPHB2, EPHB3, EPHB6, EPOP, EPS8, EPS8L1, ERRFI1, ESYT3, ETV4, EXPH5, F10, F3, FAAP24, FAIM2, FAM110B, FAM131B, FAM20A, FAM90A1, FAM90A17, FAS, FAT1, FAT4, FBLN5, FBXW10B, FCER2, FCMR, FCN1, FCRL1, FDXR, FES, FFAR4, FGGY, FGL1, FHL1, FKBP1B, FLT3, FMN1, FN1, FRMD5, FRY, FSCN2, FSIP1, FSIP2, FST, FTCD, FUOM, FXYD1, FXYD2, FZD8, GABRB1, GABRR2, GAD1, GAL3ST4, GBGT1, GDF11, GDF15, GDPD5, GEM, GJA4, GLCCI1, GLI1, GLRA1, GLRB, GNAZ, GNB3, GNGT2, GNRH1, GP1BB, GP9, GPC2, GPC5, GPM6A, GPR135, GPR137C, GPR157, GPR161, GPRIN1, GPT, GRAPL, GREB1, GRIA3, GRID2, GRIK1, GRIK4, GRIN2D, GUCY2C, H3-7, H3C12, H3C8, HBD, HECTD2, HELZ2, HESX1, HEYL, HHIP, HHLA2, HIGD1C, HK3, HMSD, HPSE2, HS3ST1, HSPA2, HTRA4, ID3, IDUA, IFI44L, IFNLR1, IGFBP4, IGSF3, IGSF9B, IL10, IL18RAP, IL19, IL1RN, IL27, IL2RA, IL40, IL7R, INAFM1, INAVA, INCA1, INHBA, INPP5J, IRF6, IRF7, ISM1, ITGA11, ITGB3, ITGB5, IZUMO4, JAKMIP3, JAM2, JPH4, KALRN, KCNH1, KCNH3, KCNH8, KCNIP1, KCNJ1, KCNJ15, KCNJ2, KCNK10, KCNMA1, KCNMB1, KCNMB2, KCNMB4, KCNQ1, KCNQ3, KCNT1, KCNV2, KIAA1671, KIF26B, KIF6, KIRREL3, KLF7, KLHDC7B, KLHL29, KLRB1, KLRD1, KREMEN1, LAMA2, LAMB1, LAMB3, LAMP5, LARGE1, LAX1, LCA5L, LGI4, LILRA2, LILRB4, LIPC, LIPI, LLGL2, LMO7, LNP1, LOC102724560, LOXHD1, LPIN3, LRCH2, LRFN3, LRP2BP, LRP4, LRRC19, LRRC32, LRRC46, LRRN4CL, LRRTM3, LRTM3, LSMEM1, LSR, LST1, LTBP1, LTF, LY6G6D, LY6G6F, LY6G6F-LY6G6D, LYZ, LZTS3, MAB21L3, MACROD2, MAGEA8, MAGI2, MAK, MALRD1, MAMDC4, MAP3K21, MAPK8IP3, MARCKSL1, MATN1, MATN2, MC1R, MCC, MCF2, MDK, MDM2, MEGF10, MEGF11, MEI1, MEIS3, MEX3D, MGAM2, MICAL2, MICOS10-NBL1, MINAR1, MMP11, MMP17, MMP28, MMRN2, MOCS1, MORC4, MORN3, MPPED2, MS4A2, MST1, MTCL3, MTMR11, MTUS2, MUC6, MX1, MXRA8, MYCN, MYCT1, MYH3, MYLK2, MYO1E, MYO5B, MYO6, MYOF, MYOM1, MYRF, MYRFL, MYT1, NAV2, NAV3, NBPF4, NCF2, NCS1, NDFIP2, NDRG4, NEB, NES, NFILZ, NGFR, NHERF2, NKAIN2, NKD2, NLGN2, NOX3, NOXO1, NPAS3, NPEPL1, NPIPB7, NPM2, NPTX1, NR3C2, NR4A1, NR4A3, NRCAM, NRG4, NRTN, NRXN2, NTPCR, NTSR1, NUP210L, NXF3, NXT2, OASL, ODAD2, ODAD4, OGN, OLFML1, OLFML2B, OLR1, OMG, OR10AC1, OR2I1, OR7C1, ORM2, OSBPL3, OSGIN1, OTOF, OTUD7A, OVGP1, P2RY12, PADI4, PALLD, PAN3, PAOX, PAPPA, PARD6G, PARP3, PBX1, PBX4, PCDH9, PCOLCE2, PDCD1, PDE1C, PDE5A, PDE6C, PDE8B, PDGFRB, PDZD2, PDZD7, PEX5L, PF4, PHLDA1, PHLDA3, PIANP, PID1, PITPNM3, PKHD1L1, PLA2G2C, PLAC8L1, PLAT, PLCL1, PLCZ1, PLEKHG4B, PLK2, PLK3, PLXNA2, PLXNA3, PLXNA4, PM20D2, PMEPA1, PNLDC1, PODXL2, POPDC1, POTEJ, POU6F1, PPBP, PPFIA3, PPFIA4, PPFIBP2, PPP1R9A, PRAP1, PRB1, PRB2, PRDM1, PRG2, PRH1, PRH2, PRICKLE4, PRLR, PROX2, PRR22, PRRG1, PRRT2, PRSS27, PRTG, PSCA, PTCHD4, PTH2R, PTPN21, PTPRB, PTX3, PYGO1, QRICH2, RAB17, RAB24, RADIL, RALGPS1, RAP1GAP, RAPGEFL1, RASGEF1A, RASGRP3, RASIP1, RASL10A, RBBP9, RBM44, RBP4, RCOR2, RDH12, RDH5, REC114, RGS1, RGS12, RGS13, RGS16, RGS18, RGS6, RHOB, RHPN2, RIMS2, RNF150, RNF212, RNFT2, RORB, RPS12, RPS27L, RPS6KA6, RRH, RSPH14, RSPH4A, RSPO4, RTL1, RTL3, RTN1, RUFY4, RXFP2, S100A12, S100A8, S100A9, SACK1H, SAMD12, SAMD4A, SARM1, SAT1, SCGB1A1, SCGB2B2, SCN4B, SCN7A, SCNN1A, SCNN1D, SCUBE1, SDC1, SDCBP2, SDK1, SDSL, SEC14L6, SEC16B, SELP, SEMA4F, SEPTIN5, SERINC2, SERPINB2, SERPINE3, SERPINI2, SESN1, SETBP1, SEZ6, SEZ6L2, SH2D2A, SH3GL3, SHANK1, SHD, SHISA4, SHISA7, SHTN1, SIGLEC1, SIGLEC14, SIGLEC8, SIGLEC9, SIRT4, SIX5, SKAP1, SLC11A1, SLC12A8, SLC13A3, SLC15A2, SLC16A10, SLC1A3, SLC22A5, SLC24A3, SLC24A4, SLC25A16, SLC25A19, SLC25A34, SLC2A12, SLC34A3, SLC35D3, SLC35G2, SLC46A2, SLC49A4, SLC5A9, SLC67A1, SLC6A6, SLC7A11, SLC9C1, SLFN14, SLFNL1, SMAD6, SMAD9, SMPD3, SMYD3, SNAI1, SNTA1, SOAT2, SPAG4, SPATA22, SPATA31H1, SPDYE1, SPDYE2, SPDYE2B, SPDYE5, SPDYE6, SPEF2, SPINK2, SPINK4, SPOCK1, SPOCK2, SPP1, SPRED3, SPTBN5, SSH3, SSTR2, ST6GAL2, ST6GALNAC3, STAG3, STAP2, STARD6, STPG2, STRC, STX1A, STXBP5L, SULT4A1, SYCP2, SYNPO2L, SYT15, SYT6, TACR2, TARBP1, TASL, TBX6, TC2N, TCP10L, TEAD2, TEAD3, TEX14, TEX44, TGFB3, TGFBR3, TGM5, THBS1, THBS4, THRB, TIGD3, TINCR, TLCD1, TLCD5, TM4SF19, TMEFF2, TMEM106A, TMEM108, TMEM116, TMEM121B, TMEM139, TMEM181, TMEM191C, TMEM200A, TMEM217, TMEM232, TMEM236, TMEM38A, TMT1A, TMT1B, TMTC2, TNFRSF10B, TNFRSF10D, TNFRSF14, TNFRSF9, TNFSF9, TNNT1, TOGARAM2, TOP3B, TP53INP1, TP73, TPM2, TPSG1, TRIM16, TRIM17, TRIM22, TRIM41, TRIM43B, TRIM5, TRIM50, TRIM9, TRMT11, TRPC1, TRPV3, TSHZ3, TSPAN11, TSPAN6, TSPOAP1, TTC21A, TTC23L, TTYH1, TUBA8, TUBB3, UBE3D, UCHL1, USE1, USP18, USP43, UVSSA, VASH2, VCAN, VPS9D1, VSIG10L, VSTM4, VTN, VWA7, VWCE, VWF, WASF3, WDR49, WFDC1, WHRN, WNT11, WWC1, XAF1, XKR6, XPNPEP2, YPEL4, ZBTB47, ZCCHC18, ZDHHC11, ZDHHC14, ZFHX2, ZFP57, ZMAT3, ZNF132, ZNF177, ZNF185, ZNF311, ZNF334, ZNF385D, ZNF414, ZNF415, ZNF471, ZNF517, ZNF528, ZNF558, ZNF560, ZNF610, ZNF732, ZNF800, ZNF888, ZSWIM5, ZYG11A
